Gene lists read by software from the paper's tables and supplementary files (Rummagene). Names were converted to human gene symbols, whatever the organism studied; row order is not kept.

Genes (5): C5 C4A C3 C6 C2
Column: pone.0278631.s007.docx-0-Subpopulations
Caption: observed at K = 6, which indicate an additional informative population structure (S1 Fig; **S6 Table**)  Fixation index, expected heterozygosity and number of genotypes in six sub groups of soybean genotypes derived from SNP population structure analysis.(DOCX)  Click here for additional data file

Paper: PMC9725150
